Source: Rummagene, which extracts columns of genes from supplementary tables. Genes are given as human symbols even where the study used another organism, and not in the table's order.

Genes (53): ABI2, ADAMTS4, APOL3, APP, ASB6, ATG7, BIN3, BTN3A1, CADM1, CD2AP, CNTNAP2, CNTNAP5, CPNE2, CSMD1, DHX40, DNAJB1, DNAJC15, FERMT2, FGF10, GABRB1, GNPTG, GRIN2A, HACL2, HCFC2, IL1RAPL1, KCMF1, KCNC2, KCNH1, KCNK15, LRRC40, NFAM1, NUP35, OMD, PBX1, PDHB, PPIC, PRMT7, PRR11, PTK2B, RGPD4, RGPD8, RIMKLA, SFMBT1, SGIP1, SHC3, SLC16A3, SLC2A4RG, SORL1, TGFBR2, TIMELESS, UNC80, ZBTB20, ZNF827
Column: 41398_2022_2108_MOESM1_ESM.docx-3-Ensembl_gene_ID
Caption: within the total RNA sequencing data. Additionally, all AD-relevant targets listed in Supplementary Table **4**  Supplementary material

Genes (46): ABI2, APOL3, ASB6, ATG7, BIN3, BTN3A1, CADM1, CNTNAP5, CPNE2, CSMD1, DHX40, DNAJB1, DNAJC15, FGF10, GABRB1, GNPTG, GRIN2A, HACL2, HCFC2, IL1RAPL1, KCMF1, KCNC2, KCNH1, KCNK15, LRRC40, NFAM1, NUP35, OMD, PBX1, PDHB, PPIC, PRMT7, PRR11, RGPD4, RGPD8, RIMKLA, SFMBT1, SGIP1, SHC3, SLC16A3, SLC2A4RG, TGFBR2, TIMELESS, UNC80, ZBTB20, ZNF827
Column: 41398_2022_2108_MOESM1_ESM.docx-3-Target_gene_name
Caption: within the total RNA sequencing data. Additionally, all AD-relevant targets listed in Supplementary Table **4**  Supplementary material

Paper: PMC9424308
